Paper: PMC13669908
Source: Rummagene, which extracts columns of genes from supplementary tables. Genes are given as human symbols even where the study used another organism, and not in the table's order.

Column: mmc1.docx-4-Table_S3_Summary_results_of_SNPs_used_for_epilepsy_PRS_in_the_study_9
Genes (20): AP3D1 ARHGEF15 BCL11A CACNA2D2 CDK5RAP3 GLS GRIK1 KCNIP2 KCNN2 PCDH7 POU3F3 PTPRK RBFOX1 RMI1 SCN1A SPOCK1 STAC SUGCT TAFA5 TMPRSS15
